Paper: PMC11276067
Source: Rummagene, which extracts columns of genes from supplementary tables. Genes are given as human symbols even where the study used another organism, and not in the table's order.

Column: genes-15-00872.nxml-Table_1-Cytosolic_Enzymes_of_the_Folate_Cycle
Genes (5): ALDH1L1, FTCD, MTHFD1, MTHFS, SHMT1

Column: genes-15-00872.nxml-Table_1-Enzymes_of_the_Methionine_Cycle
Genes (5): AHCYL1, CBS, DNMT3B, GNMT, MAT2A
